Paper: PMC12709865
Gene lists read by software from the paper's tables and supplementary files (Rummagene). Names were converted to human gene symbols, whatever the organism studied; row order is not kept.

Column: 40170_2025_416_MOESM3_ESM.docx-1-marker
Genes (19): ANPEP, CCR4, CCR5, CD163, CD27, CD274, CD28, CD40, CD68, CD82, CXCR4, FUT4, ICOS, IFNGR1, IL3RA, MRC1, NCAM1, NRP1, PTPRC

Column: 40170_2025_416_MOESM3_ESM.docx-1-marker_1
Genes (12): CCR6, CCR7, CD14, CD38, CD4, CD44, CD7, CD80, CD86, CTLA4, CXCR3, IL7R
